Paper: PMC12728590
Source: Rummagene, which extracts columns of genes from supplementary tables. Genes are given as human symbols even where the study used another organism, and not in the table's order.

Column: CG-26-5-389.nxml-Table_1-Gene_ID; CG-26-5-389.nxml-Table_1-Gene_Name
Genes (10): FLNC, ZSCAN18, EMC10, SNAI2, UNCX, MAP7D2, ZNF22, PDLIM4, TNFRSF10D, INA
